Paper: PMC9109364 (part 3 of 6)
Gene lists read by software from the paper's tables and supplementary files (Rummagene). Names were converted to human gene symbols, whatever the organism studied; row order is not kept.

Column: 12931_2022_2046_MOESM1_ESM.xlsx-FP_IFNvsControl-Unnamed_1
Genes (883): STK32B, TNFRSF13C, CALHM6, SLX1B, SULT1C4, BEGAIN, MEST, G0S2, SOX4, TNFRSF1B, ARL4C, NUB1, RASL12, UCP2, CFH, KRT4, TLR2, FAM13C, EXOC3L1, CD163, ANXA3, HUNK, NTN1, ARHGEF37, STEAP4, FLRT2, LAP3, CPA4, EPHA5, ALPK1, GRAMD2A, PRSS23, NHSL2, RCOR2, APOD, GRIN2A, KCTD16, IER3, CTSO, RAPGEF6, CADM1, WARS1, ADAMTS12, SLC29A4, SIGLEC15, NEK10, COL24A1, PI16, SLC25A18, FCGBP, KCNK15, ZNF467, LSP1, IL34, ITIH3, INHBE, CCDC68, ERAP2, SYTL3, BMAL1, GALNT16, GCHFR, JAK2, ZNF365, CRYBG1, GBP2, KLF6, ANO1, GMPR, STAC, C16orf89, MAP2K6, ASIC1, GALNT15, IP6K3, GBP3, DUSP8, HERC6, DOK5, RNF144B, CEBPD, FAM153A, FAIM2, GBP4, CDA, ADARB1, GADD45G, COLGALT2, GPC2, LRRC15, FABP3, NUDT4, TFPI2, RASD2, PSME2, ANXA4, HLA-DPB1, MKNK2, MEDAG, IFI6, AFF3, AMOT, SYN2, VLDLR, MEX3B, TEF, PARP14, PRSS35, CCKAR, MXRA5, FER1L6, FAM107A, ADRA1B, EID3, NR1D2, TRNP1, NKD1, RASEF, NTRK1, CFLAR, TSC22D3, SLFN12L, PLEKHH1, ANGPTL2, PREX1, BST2, NREP, PXT1, ADAMTS14, ASB2, GADD45B, XRN1, MOV10L1, EME1, SLC7A14, SAT1, LRRC4B, PSME1, TSPAN11, BHLHE40, GREM2, LUM, ZNF536, OAS2, SGCD, TNFSF13B, C3, CHAC1, MTHFD1L, LRRN2, ALDH1L1, CMPK2, PTGER3, CSMD2, NEXN, SLITRK6, CXCL12, CRABP2, NCF2, GJD3, HTRA4, ENPP5, EGLN3, SLC16A6, NETO1, FCGR2A, BATF3, PSMB8, SEMA3D, STOX2, ART3, LFNG, BTN3A3, PLS1, SCML1, ANKRD29, OLFML2A, IRF9, VAT1L, IL31RA, CIART, EPHB3, SLC7A11, PDE7B, CD14, MST1R, CHDH, GCNT1, CLIC2, HLA-DOA, NKX3-1, HES4, ZNF267, TMEM255B, SMIM3, TNIK, MAOA, PRODH, PDE9A, GPR150, MX2, PDK4, LHX9, CSRP2, GBP6, FZD5, CORO6, LONRF2, TAPBPL, HBD, RELN, IL12RB1, TUFT1, SH2D2A, RAB7B, CMKLR1, TEX29, IL1A, C1QL1, ISG15, TNFRSF11B, SSTR2, FSTL5, IL15RA, COL13A1, GDF15, PLCB1, SLC25A28, RIPOR2, BRINP1, CD40, AFF2, KRT18, DHX58, ALDH3A1, PARP9, CLEC1A, TRIM45, CCN3, AVIL, RHEBL1, CP, ADAMTSL3, LRRC17, ITGA8, PMEPA1, ACSS1, SERPING1, TNNT2, TRAFD1, RNF213, VAMP5, GIMAP2, HSPA4L, CYP2S1, PRRG4, CACNA1G, STEAP3, FLRT3, CST6, STRA6, PPA1, PPP2R3B, ALDH1A1, ICOSLG, IL17RD, GPD2, FOXO1, DNAH5, STAT1, SLC22A23, PLAAT4, TMEM132B, PER3, PRSS3, ETV7, IGDCC4, ZSCAN31, PSMB9, BCL6, ACSL5, IFI44, NPAS1, GRIP2, GBP1, HLA-DRB1, HSD17B6, MUC1, C20orf141, RASL11B, KAZALD1, CELSR1, ZNFX1, USP18, TLR3, ERG, NAMPT, XIRP1, PIR, ZFP69B, SSH2, SLC14A1, C11orf87, IVNS1ABP, DEPP1, ITGA7, CNIH3, GRM4, TMEM35A, CYP24A1, PGBD5, GSTM5, NR1D1, LRRC75A, AGBL2, CIMAP1B, SEPTIN4, QPRT, AKR1C2, SERPINF2, FHAD1, KLHL23, NMNAT3, JADE2, NOS2, CPEB3, OPTN, SCUBE2, SAP30, GSTO2, TM4SF20, FGFR2, BIRC3, GUCY1A2, CDH5, BDNF, SLC6A9, ROBO2, KIAA0040, ACTC1, TRAPPC3L, GRPR, HLA-B, DDX60, DHCR7, NPTX1, MX1, CCIN, PCDH10, SLC37A1, SAMD12, SAMD9, RNF19B, CHRDL2, CD38, CD177, TSLP, KIF26A, PALMD, APLN, ESM1, ERBB3, FBXL22, NEBL, PLCH1, SOCS1, GLRB, RHBDF2, RIGI, TLL1, NRG1, ASPHD2, FBXW10B, ITGA10, CCL2, PLXNA2, CSTA, APOL4, RUNX3, KRT7, C2, DLGAP5, FBXO6, CCND3, IFIT3, MT2A, MICB, OAS1, APOL6, PARP10, PSMB10, KCNE3, NXPH4, PRR5L, UNC5B, SMIM10L2B, DES, C4A, CADPS2, VANGL2, WNT2, COL28A1, CYGB, UBE2L6, IRF1, HLA-DQB1, PCSK9, CX3CL1, CHL1, DPYS, CYS1, PLA1A, DUSP1, WNT11, NECTIN1, CTSS, NXPH3, OASL, SMIM43, OLAH, MAPK8IP2, ACP3, ISG20, LRRTM2, KCND2, GPR85, ABCA6, LPAR4, SORL1, OTOGL, FRZB, TCAF2, PER2, DBP, GPR137C, IRX3, KCNS1, NOVA1, DEXI, CD24, PLEK2, HMMR, MAP3K21, CIITA, TAC1, BOLA2, EXOC3L4, NOD2, ELFN2, OLFM2, BTC, BHLHE41, SERTAD4, CSRNP3, ENPP2, EML5, DNM1, PDLIM1, GK, NMI, TNFSF18, KIRREL3, TRIM69, ARL9, MMP10, N4BP3, IGFLR1, SLAMF8, CXCL11, IRF8, PCLO, DACT3, BTN3A1, LGI3, LRRC32, DOK6, SLC1A7, THBS2, PLAU, NDNF, KRT80, CCL13, TMEM60, MMP3, GPLD1, C5AR2, LIF, ZSWIM5, SEMA3E, PDE1C, WDFY4, DTX3L, IL32, TCF7, SOD2, SPTLC3, PKD1L2, C1QB, COL26A1, RDH5, CSF1, CD274, AKAP19, CNTNAP1, PLSCR1, CYFIP2, CCDC148, PHF11, IL20RB, INSYN2B, TIMP4, BRIP1, CYP27C1, SSTR1, SCN4B, RARRES1, RALB, DNAI3, ZNF488, ACAN, CREB5, SOX9, GAS7, CCL8, FBXO2, SPARCL1, MMD, IFIH1, TNFRSF14, CSDC2, GJA3, PARP12, KCNJ15, CHRNA1, SYP, ADAMTS1, SQOR, NNMT, GPAT3, SERPINE2, SAMD5, TMEM26, FSD1, TRIM21, HES1, GPRC5A, RTP4, PHGDH, GCH1, FAM167B, MLKL, PHEX, HLA-DRA, POU2F2, ITK, HLA-DMA, NMUR1, EPSTI1, TNFSF14, COL4A3, GTSE1, TNIP3, CA11, PPFIA4, ANO4, LIPG, MARCHF10, SAA1, TRIL, KLHL13, IFI35, DKK2, INMT, IFI30, RASSF9, GLI1, ZBTB16, KLHL38, FBXO39, IL20RA, C17orf107, F2RL1, SAMD9L, PDE4D, ZMYND15, CHD5, CD7, GOLM1, USP2, DPEP1, MT1M, UHMK1, LGALS3BP, MMP12, APCDD1, SECTM1, GDF10, INHBB, KRT19, GXYLT2, FAM241A, AOX1, CLDN23, LURAP1L, TMT1A, DAB1, HLA-E, NTM, ZNF423, COL10A1, SCD, PMAIP1, CXCL9, HSPA12A, ST7, SLC16A4, CRACD, RTKN2, MT1E, PSAT1, ERRFI1, CLMB, LYPD5, HIF3A, TIMP3, FAM124A, OMG, RAMP3, EGR1, CTTNBP2, DTWD2, SCN3A, INSRR, SLC25A12, COLEC10, ERICH2, BAALC, LRRN3, TSPAN13, ADCY4, HLA-C, TIPE3, KCND3, SLC15A3, TAP1, CDON, FBXO32, ATF3, IL13RA2, TAP2, ADGRF3, FIBCD1, HSD17B14, SYT16, MMP25, ADCY5, GLUL, KDR, IFIT5, NKD2, TLR6, CAMK2B, PML, AREG, RASSF2, DRP2, FOXD2, SLC8A2, GPRC5B, ADRA1D, GREM1, IFI27, BATF2, CALCOCO2, IL22RA1, GSTK1, MEOX1, CCNJL, GPER1, RND2, LY75, EGR2, TRPC4, PRAG1, SLFN13, PYCR1, SMTNL1, HSPA12B, KCTD14, RAB31, FIBIN, GALNT5, EVA1C, HLA-DPA1, SH2D5, SLC16A12, ADM2, PSTPIP2, TNFAIP2, LAMA2, CD74, NQO1, MOB3B, GATA6, IRS2, SLC7A5, THEMIS2, IL18BP, HAPLN3, HLA-F, XAF1, MAP2, STOX1, PIEZO2, MMP7, GALNT18, AIF1L, C4B, CAMK2A, STAT2, NCKAP5, SNTB2, CCDC194, OAS3, PSG1, LRCH2, CACNB2, LRATD2, RAB20, TNFRSF10D, STX11, COL5A3, CA12, TESK2, FRRS1L, COL4A4, CDX1, SAMHD1, AK4, CHST7, ITGA11, ARRDC4, CXCL10, LRFN1, CETP, JAKMIP3, ADGRA3, HELZ2, SIPA1L2, RSAD2, GALNT14, PKIA, VASH2, PIK3R1, CLDN1, APOL1, APOL3, DEPTOR, PDE3A, RGS16, SMO, MT1X, TGFB3, LRRN1, ARHGEF4, LRATD1, APOL2, EVI2A, TJP2, GBP5, TFAP2A, CRISPLD2, EMILIN3, LGALS9, PRRT2, TYMP, TPD52L1, KLLN, CCDC169, KIAA1549L, CIDEC, EGR3, FGF9, CCDC69, ABCB1, ANGPTL1, BMP6, HERC5, PLCL1, HLA-DOB, BTN3A2, ALOX15B, TENT5B, PIK3AP1, RASL10B, GAL, PPP1R3C, TRIM22, TNFSF10, FYB1, GPX3, CDKN2B, TENM4, ADAMTS8, NALCN, TRIB3, RASL11A, NRGN, IFITM3, NAP1L3, ZNF385D, SIK1, KLF9, MMP16, IFITM1, ARSI, MMP1, TAPBP, AKR1C3, FKBP5, SLC12A7, SYT12, ZNF280B, RDH10, TLDC2, CEACAM1, IDO1, SP100, CCN5, ABCB4, PER1, ADAP1, STUM, CYP26B1, GGT5, COL21A1, GAP43, SYNE2, FAM20A, LRIG1, APOBEC3G, SEMA6A, TENM2, IRF7, RND1, NCOA3, PPM1H, MYBPH, TENT5C, IDO2, AURKA, ZFP36, SORT1, ICAM1, B2M, NLRC5, KIF26B, GRAMD1C, MALL, TMEM37, PKNOX2, IFIT2, KCNG1, IFIT1, NEDD9, NUDT4B, LXN, ANGPTL7, SP110, HLA-DMB, PPM1E, MYBL1, KLF15, TRIM14, VCAN, A2M, RGS4, TMEM140, PDE1A, PTPRN2, ADORA1, THSD4, IFI44L

Column: 12931_2022_2046_MOESM1_ESM.xlsx-FP_TNFvsTNF-Unnamed_0
Genes (247): FKBP5, CXCL10, KIRREL3, NIBAN1, NFE2L3, APOB, TENT5C, PCDH10, SIX2, CYP24A1, NTM, LAMB3, SPARCL1, BMP2, PIEZO2, RET, ADAMTS1, FGF1, SCD, HELZ2, SLC6A9, COXFA4L3, MACC1, NRG1, MX1, CCL5, MMP3, ADAMTS15, CLDN1, SMIM3, INHBB, SLC7A5, TMT1A, ANO9, PGBD5, AOX1, IL16, CORO6, GREM1, CCN3, CSGALNACT1, PLB1, SYN2, PER1, SYT12, CHDH, CCDC3, E2F7, LAMA2, ITGA10, SLAMF8, NKAIN1, RASL10B, MMP13, ABLIM1, C1orf226, ACKR4, RASL11B, EPB41, ABCA6, SLC45A1, IL3RA, RGS4, TNFSF18, BHLHE41, TGFB2, GLUL, INSYN2A, FGF13, TRNP1, IMPA2, VASH2, SYT16, FAM153A, STAP2, PTGIS, RASGRP1, AOC2, JAM2, LRRN3, P3H2, OLAH, FOXO1, C5AR2, LRRC15, SLC4A4, OLR1, POU2F2, TIMP4, ADGRG6, DAAM1, APCDD1, HERC5, RIGI, SPON1, ERRFI1, IFIT1, LIPG, GPX3, CELF2, BMPER, TFPI2, EREG, IL4I1, TNF, MMP12, SPIB, KRT19, SERPINE2, KYNU, HTR2A, KLF15, SAA1, CYTIP, ADH1B, PKDCC, NRIP2, FSTL3, CCNJL, MARCHF10, HERC6, MMP1, PLA2G4A, G0S2, BRCA2, MEOX1, CCDC69, DDX60L, ST8SIA6, GALNT15, WNT2, KANK4, FGF14, ICAM2, HUNK, ADCY4, FNDC1, CHRDL2, NEURL3, GDF7, HLA-DOA, RAPGEF5, IRF7, RGMA, LGI3, CDCP1, TIPE3, ARL4C, PDCD1LG2, DEPP1, ESM1, FER1L6, NEURL1B, CCL7, EPHB2, GP1BA, IRS2, KCNJ15, SRPX, LAMA3, IL1B, CD200, MAOA, CDH22, NALCN, ANK1, COL13A1, CASZ1, CLTCL1, TSPAN2, CST1, CACNA1G, MMP9, REPS2, ALOX15B, BLK, TSC22D3, ZBTB16, FIBIN, RFTN1, ADAM12, ELOVL7, TCF21, VANGL2, BDKRB1, HIF3A, IL17RB, USP18, INHBA, LIF, TNFSF4, INHBE, IGFBP2, BHLHE40, MYH11, NOD2, GPR84, TFAP2A, CYP2S1, TNFSF15, CACNB2, COLEC10, NFIA, EML5, CD163, TMEM217, PDK4, TNIP3, CPA4, TLR6, OAS3, FST, MTUS1, CD83, TNFRSF11B, GRIN2A, MYOCD, PDE4B, TRIM14, MX2, BCL2A1, DENND2A, ZSCAN31, OSR1, TMEM266, RASL11A, TAC1, UBD, PTGS2, IER3, SCUBE2, DUSP1, CHST7, PTCH1, GGT5, SHISAL1, IL1A, PAPLN, IL6, FAM107A, IBSP, HBEGF, SAMD12, CD70, STEAP4, OR2I1, SORT1

Column: 12931_2022_2046_MOESM1_ESM.xlsx-FP_TNFvsTNF-Unnamed_1
Genes (246): TCF21, HUNK, GREM1, HTR2A, PLB1, EPHB2, SLC6A9, TGFB2, DAAM1, ICAM2, OAS3, SYT12, TNFSF4, REPS2, TAC1, CYTIP, BHLHE40, NFE2L3, HERC5, MMP13, CELF2, OSR1, C5AR2, PGBD5, MARCHF10, ST8SIA6, CASZ1, IRS2, IL17RB, PIEZO2, PDE4B, CYP24A1, CD163, FST, DDX60L, TFAP2A, TIPE3, ADH1B, AOX1, IL3RA, MACC1, NRG1, ADGRG6, RIGI, FER1L6, TNF, PER1, OLAH, PKDCC, ADCY4, ANK1, BMPER, RAPGEF5, NOD2, IL1B, CPA4, PDCD1LG2, GDF7, FGF13, MEOX1, MAOA, APOB, CCDC3, TMT1A, STEAP4, ESM1, NEURL3, IGFBP2, NIBAN1, TSC22D3, TNFSF15, SAA1, PAPLN, MMP3, SCUBE2, FIBIN, CSGALNACT1, LIF, NEURL1B, FAM153A, RASGRP1, EREG, ELOVL7, ITGA10, HLA-DOA, BLK, ADAM12, SLAMF8, C1orf226, SPIB, SPARCL1, SMIM3, CD200, P3H2, TLR6, FSTL3, MYOCD, PDK4, IL1A, ZBTB16, RGMA, INHBE, IBSP, ADAMTS1, BCL2A1, STAP2, CDCP1, FAM107A, IL16, SYT16, MYH11, WNT2, COLEC10, GRIN2A, NKAIN1, CD83, CHDH, CLDN1, MX1, CACNA1G, USP18, IFIT1, RASL10B, TNIP3, SCD, TNFRSF11B, RGS4, KRT19, HIF3A, GALNT15, TSPAN2, ABCA6, CCDC69, IL6, COXFA4L3, JAM2, TNFSF18, GGT5, LAMA2, BHLHE41, CCN3, KANK4, VASH2, KIRREL3, RASL11A, ADAMTS15, EPB41, IMPA2, NRIP2, CACNB2, FGF1, MTUS1, PCDH10, NALCN, LAMB3, OLR1, CORO6, NFIA, IRF7, HELZ2, ABLIM1, FGF14, TMEM217, CST1, MMP12, APCDD1, ZSCAN31, SRPX, TMEM266, CCL7, LGI3, TRIM14, CYP2S1, ALOX15B, CCNJL, IER3, SLC4A4, PTGS2, BDKRB1, CLTCL1, ERRFI1, AOC2, INSYN2A, ACKR4, GLUL, LAMA3, PTCH1, POU2F2, DEPP1, CXCL10, MMP9, ARL4C, MX2, INHBA, CDH22, G0S2, NTM, SLC7A5, SYN2, SAMD12, SHISAL1, CCL5, GPX3, HERC6, VANGL2, BMP2, DUSP1, ANO9, PLA2G4A, KLF15, HBEGF, TENT5C, FKBP5, DENND2A, IL4I1, GPR84, CD70, EML5, UBD, TRNP1, SIX2, SERPINE2, PTGIS, LRRN3, SLC45A1, CHST7, TFPI2, INHBB, KCNJ15, SPON1, CHRDL2, RET, LRRC15, KYNU, RFTN1, TIMP4, BRCA2, E2F7, MMP1, FOXO1, SORT1, FNDC1, LIPG, GP1BA, COL13A1, RASL11B

Column: 12931_2022_2046_MOESM1_ESM.xlsx-FP_IFNvsIFN-Unnamed_0
Genes (198): LMOD1, RRAD, COL28A1, MYBPH, PIK3R1, PPP1R14A, PER3, MYBL1, NRG1, BHLHE40, DEPP1, ADCY4, ALDH1L1, STUM, COL4A3, CCDC184, DUSP8, SPARCL1, RASL10B, PLA2G4C, IER3, C1QL1, DBP, EGR1, NR1D2, FAM107A, XIRP1, INHBB, AFF3, PRR5L, TMEM26, STRA6, TRNP1, CACNB2, SLC6A9, SORT1, ANGPTL2, EXOC3L4, BDKRB2, GALNT15, ANGPTL4, CLDN1, RAB27B, CIART, SYT12, NTM, PTGIS, IRAK2, FYB1, GRIK1, POU2F2, COL4A4, GRIN2A, TIPE3, EMILIN3, MAP2, BAALC, CCN3, KCNA3, EPHB2, ZNF467, KLHDC7B, PER1, FBXO32, KLF15, CRABP2, BDKRB1, SERPINE2, IGSF10, PMEPA1, GLUL, IL32, CYP24A1, APOD, SLC6A6, CYFIP2, TMT1A, LGALS9, PLA2G4A, ARL4C, NXPH3, EGR3, TNFRSF11B, PDK4, ZNF423, CHDH, ADAMTS15, INPP4B, FER1L6, SLC25A18, CELF2, GATA6, CREB5, CXCL12, CA12, WDFY4, SCD, ITGA8, IL6, GCNT1, SAMD12, DUSP1, SERTAD4, MAOA, TENT5B, E2F7, DIO2, ITIH3, LIPG, CDON, NEXN, PLPPR4, C7, ADAP1, RASSF2, TENT5C, CELSR1, NR1D1, FLRT3, SLC14A1, PSAT1, LGI3, TMEM132B, GPRC5B, GRIP2, RASL11A, ANO4, COLEC10, ERG, LRRC32, MALL, ADAMTS14, ERRFI1, LAMA3, HUNK, TFPI2, SHISAL1, FOXO1, OLFM2, SLC7A5, APOB, RAC3, ARHGEF26, SEMA3D, SLITRK6, TSC22D3, TEF, TIMP4, GCHFR, GDF15, ABCA13, SIK1, LIF, MXRA5, TNFSF18, NKD1, GREM1, PTGES, PTGS2, SIPA1L2, FKBP5, NPTX1, FST, GREM2, ADM2, OTULINL, CHAC1, OMD, PER2, ESM1, WNT2, ANO1, EBF1, HSPA4L, LOC102724428, CORO6, EGR2, ADAMTS1, DOK5, FRZB, CRISPLD2, LRRN3, ACKR4, PRODH, DHCR7, CH25H, GPX3, PTGER1, VCAM1, PGBD5, NRXN3, WNT11, ELFN2, STEAP4, STAP2, SLC7A14, LAMA2, SOX4

Column: 12931_2022_2046_MOESM1_ESM.xlsx-FP_IFNvsIFN-Unnamed_1
Genes (196): PTGS2, EGR3, NRXN3, NTM, PLA2G4A, COLEC10, LAMA3, C1QL1, PER3, WNT2, SAMD12, ITIH3, PLA2G4C, COL4A3, LGALS9, ADAMTS14, RAC3, EPHB2, CREB5, KLHDC7B, SERTAD4, PSAT1, SOX4, LRRN3, SLC6A6, EMILIN3, RASL11A, CCN3, WDFY4, BHLHE40, MAOA, SLC6A9, STUM, GCHFR, PMEPA1, NEXN, GRIK1, IRAK2, SORT1, ADCY4, DIO2, CRABP2, KLF15, HUNK, IER3, MXRA5, GDF15, SIK1, GRIN2A, IL6, SLITRK6, FKBP5, CORO6, APOD, CLDN1, RRAD, CDON, OLFM2, ZNF423, CH25H, SEMA3D, ERG, CELF2, TNFRSF11B, EGR1, TIMP4, SHISAL1, PTGIS, GATA6, BDKRB1, ADM2, NR1D2, MYBPH, GREM1, GALNT15, TENT5B, GPRC5B, WNT11, DEPP1, STAP2, PLPPR4, PTGES, TMEM26, DUSP8, PER1, TMEM132B, E2F7, TMT1A, CELSR1, FER1L6, ADAMTS15, PTGER1, TIPE3, CHAC1, IGSF10, ABCA13, ADAP1, TENT5C, LGI3, FRZB, ESM1, CXCL12, APOB, TSC22D3, CYFIP2, POU2F2, EBF1, ZNF467, COL4A4, FYB1, ELFN2, GLUL, MYBL1, LIPG, BAALC, HSPA4L, FOXO1, ANGPTL2, PPP1R14A, CRISPLD2, CCDC184, ERRFI1, NR1D1, KCNA3, GRIP2, AFF3, SERPINE2, PDK4, FAM107A, SLC7A14, ADAMTS1, SLC7A5, ALDH1L1, RASL10B, TEF, GCNT1, STRA6, ARL4C, INHBB, EXOC3L4, ANO1, ANO4, ANGPTL4, TNFSF18, MAP2, C7, DUSP1, FST, DOK5, SLC14A1, BDKRB2, NKD1, OTULINL, ITGA8, RASSF2, NRG1, LIF, CIART, CHDH, ACKR4, COL28A1, LRRC32, PGBD5, SLC25A18, CYP24A1, PRR5L, GPX3, INPP4B, LMOD1, DHCR7, IL32, OMD, CA12, SPARCL1, NXPH3, SYT12, SCD, TFPI2, PIK3R1, RAB27B, XIRP1, ARHGEF26, EGR2, FBXO32, SIPA1L2, NPTX1, TRNP1, PER2, FLRT3, LAMA2, GREM2, DBP, STEAP4, CACNB2, VCAM1, MALL

Column: 12931_2022_2046_MOESM1_ESM.xlsx-FP_TNFwIFNvsTNFwIFN-Unnamed_0
Genes (392): RAB27B, KIAA1671, CD200, FAXDC2, LMO7, TFPI2, ANO1, TSC22D3, GALNT14, SLFN12L, ADAM8, APLN, EFNA1, CHI3L1, BHLHE40, CIART, KIAA1217, CYP27B1, G0S2, MT1E, AFF3, TMT1A, RAPGEF4, CCL7, GJA4, SCG2, GALNT15, EFHC2, FGF1, HHLA2, GALNT18, IL6, HTR2A, P2RX2, RASGRP1, ADRA1D, IL3RA, CLEC4E, GUCY1A1, VANGL2, CCDC74A, SLCO4A1, PTGR3, ELOVL7, PTPRO, FSTL3, FSIP2, IL1A, IGFBP5, DGKI, EREG, CACNA1G, NTM, MYO16, SERPINB2, HMCN2, WNT4, DUSP2, RGS2, SHISAL1, OPRD1, NRG1, HK2, SERPINB7, FGFR4, MNMIP1, ARHGAP45, PRLR, SLC6A7, PPFIA4, FERMT3, EMILIN3, CRABP2, SNAI2, CLDN1, SCN7A, CD83, KCNN4, FBXO32, HIF3A, RHOB, ID2, OLFM2, CRISPLD1, CHRNA1, PIK3C2B, PLA2G4A, MALL, SLC45A1, PAPPA, GK5, LNX1, CADM1, OLR1, ALOX15B, IL34, RSPO3, BEST3, VEPH1, CSPG5, CYTIP, SIGLEC15, INA, PAX5, MPP4, SYPL2, LAMA3, PTAFR, CSGALNACT1, PLA2G3, RASGEF1B, SLC25A18, MAOA, AGAP2, MEOX1, TNFRSF21, TNFSF9, TMEM158, POU2F2, FRMD5, GTPBP6, KIF5C, FCHO1, PLOD2, NR1D1, GJB2, CCL1, SYT16, SALL4, COLEC10, MMP15, SERPINF2, SAMD5, KYNU, RET, EBF1, MMP10, BHLHE41, CDON, KCNQ5, LAMA2, LRRN3, TNFRSF9, LIF, PER3, MEGF10, TBX21, PTGS2, TMEM26, FOXO1, ESM1, DENND3, IL1B, BRINP2, NHSL2, DLL4, GPR146, PPIL6, DIRAS3, TMEM217, STK32A, PLXNA4, SMPD3, SLC30A3, STEAP4, SLC7A5, NOS1AP, SRGN, FNDC5, PYGM, COXFA4L3, PKP1, DENND2A, QPRT, MYPN, IL1RN, LIPG, PLCB1, RND1, TNFRSF12A, ABCA13, CH25H, GGT5, LRP1B, SERTAD4, ERRFI1, SPN, GPX3, TRNP1, TRPC6, ABCA4, ADAM12, COL13A1, ADAMTS1, CLMN, KCNA1, ISL2, PLB1, CCL8, MMP13, KLHDC7B, LCTL, BDKRB1, CCL5, SAA1, TLR1, EXO1, FAM153A, NR1D2, TGFB3, SAA2, TNFRSF8, PCDHA4, SPTA1, RUBCNL, NGF, TIMP4, ITGB8, C1orf226, RARB, SELE, OLFML2B, ACP3, SERPINA3, C11orf96, CDCP1, HES1, PCDH10, ADORA2A, AQP3, GRIK4, CEP126, ANK1, SYT2, PTGIS, SLC6A15, MMP1, KIRREL3, NPTX1, MEDAG, ABCA6, TNFRSF11B, FKBP5, JPH2, CLTCL1, IL33, KLHL38, CCR7, PIPOX, LGI3, TSPAN13, ACOD1, PRELID2, GNA15, FABP3, MT1A, BLK, ACKR1, SCUBE2, KRT18, RASL11B, ZBTB16, HUNK, VLDLR, ITGA8, DNAH5, H2BC15, DCLK3, LAMP3, AOX1, TUBB2B, LAMB3, CD70, F2RL3, USP2, ARFGEF3, CD24, PER1, KLK10, SCD, ELOVL3, RGS1, CNTN1, SPARCL1, KLF15, TIPE3, ENO2, MARCHF10, WNT2, SYT12, IGFBPL1, PDE9A, CLYBL, SEMA3D, SHF, CNKSR3, NEURL3, MMP12, DLGAP3, ADH1B, SHISA2, GNG4, ARMC12, ZNF521, CLCN4, CCDC3, MTSS1, RAPGEF5, SLPI, PLXDC1, CYP19A1, ACKR5, TNF, GRIN1, BCL2A1, AKR1C1, GASK1B, SPIB, INHBA, PDK1, HMGB3, PPARGC1A, IBSP, SYN2, ACTN2, GALNT16, REPS2, SLC2A5, MYH11, FST, LRP2, RTKN2, ABI3, PEAK3, IL17RB, ANOS1, TNFSF18, MYB, SLC35F1, SLC2A1, GRIN2A, FAM107A, TNFRSF18, NR4A3, COQ8A, C5AR2, MCHR1, PDK4, NTRK2, RASL10B, MT1X, CORO6, KLHL25, TACR1, PXYLP1, ECEL1, XIRP1, LAMC2, SLC6A6, IL11, TFAP2A, CDO1, RPS6KA2, ANGPTL5, SNCAIP, NFIA, AMZ1, LTB, C1QL1, ASB2, NGFR, IRAK3, TEF, TMEM150B, WASF3, NCCRP1, PNKD, DNAAF11, MAML3, C1QB, ANXA3, SLC22A3, NANOS1, TMEM52B, EAF2, MMP3, TMC6, LONRF3, CDH5, ADORA1, OMD, TNFSF15

Column: 12931_2022_2046_MOESM1_ESM.xlsx-FP_TNFwIFNvsTNFwIFN-Unnamed_1
Genes (393): BDKRB1, KRT18, KYNU, PRLR, MALL, MYPN, SLCO4A1, IL34, TEF, IL6, FAM153A, ADAM8, CDCP1, LNX1, MT1X, LAMA2, NR4A3, SPIB, ARFGEF3, LIF, SELE, NPTX1, TFAP2A, CD83, FST, RTKN2, VLDLR, SPN, FOXO1, CACNA1G, HES1, OMD, CNKSR3, GNA15, SAMD5, MMP15, BLK, TMT1A, ADH1B, MCHR1, BEST3, SERPINB2, TNFRSF18, CDO1, ID2, WNT2, TNFRSF12A, LAMB3, RPS6KA2, ITGB8, DENND2A, LCTL, AQP3, LAMA3, NGF, STK32A, PTPRO, PCDH10, PCDHA4, EREG, HMCN2, TNF, SEMA3D, GUCY1A1, RASGEF1B, IL3RA, CORO6, EFHC2, LAMP3, COLEC10, PAPPA, CSPG5, XIRP1, MEOX1, TLR1, PDE9A, NEURL3, AMZ1, OLFML2B, SYT16, HUNK, C5AR2, CSGALNACT1, DLGAP3, ANGPTL5, TMEM150B, ANXA3, ARMC12, RAPGEF5, IL11, KLK10, CHRNA1, LRP1B, CH25H, NFIA, TFPI2, ADRA1D, SYPL2, MMP1, SPARCL1, ADORA1, GGT5, VEPH1, CDON, G0S2, GASK1B, PLA2G4A, FSTL3, ACKR1, EXO1, KLHL25, FERMT3, SNAI2, AKR1C1, PER3, MAML3, CRISPLD1, F2RL3, VANGL2, NHSL2, ACTN2, NGFR, FRMD5, CYTIP, TSC22D3, FAM107A, IL1B, HHLA2, MAOA, RET, GALNT15, DNAAF11, ZBTB16, IL1RN, SLC6A7, JPH2, SLPI, ANK1, ARHGAP45, AFF3, ADAM12, NRG1, INHBA, MARCHF10, RUBCNL, PAX5, ISL2, SCD, ENO2, RARB, DNAH5, CADM1, PIK3C2B, IRAK3, SLC2A1, HIF3A, CCDC3, ABCA6, PYGM, PNKD, CD200, MNMIP1, SMPD3, TMEM26, FGF1, COL13A1, CLTCL1, LIPG, RAB27B, FKBP5, CDH5, FAXDC2, PDK4, IGFBP5, PTGR3, OPRD1, KCNN4, SYT2, PDK1, SYT12, PLCB1, RASL11B, ASB2, TACR1, BRINP2, MMP13, PLXNA4, MEDAG, GRIN1, SLC45A1, EFNA1, SCUBE2, GRIN2A, TRPC6, SHISA2, CCR7, DIRAS3, LTB, HK2, LAMC2, MYO16, PIPOX, TNFRSF8, DGKI, PER1, MEGF10, BHLHE40, TMEM217, SHISAL1, FGFR4, CHI3L1, SALL4, CEP126, TIPE3, KLF15, STEAP4, PPARGC1A, LONRF3, ACOD1, COQ8A, MT1A, FSIP2, CCDC74A, KIAA1217, TMEM158, FABP3, SCG2, SLC2A5, SLC30A3, NR1D2, SYN2, LGI3, CYP19A1, TBX21, ACKR5, TRNP1, LMO7, TIMP4, PLA2G3, CLMN, QPRT, PLOD2, PXYLP1, SAA2, TMEM52B, OLFM2, ABCA13, KIAA1671, TMC6, LRP2, MTSS1, CD24, MT1E, RAPGEF4, GJB2, APLN, ANOS1, WASF3, KLHL38, PLXDC1, SERPINB7, CYP27B1, WNT4, SAA1, ABCA4, CIART, HTR2A, SLC6A15, RASGRP1, H2BC15, RSPO3, POU2F2, MMP10, SLC7A5, KCNQ5, CLYBL, ESM1, GNG4, ABI3, C11orf96, TNFRSF9, SRGN, SLFN12L, USP2, SERPINA3, PKP1, DLL4, MYH11, SCN7A, ZNF521, CLEC4E, SLC35F1, KLHDC7B, CCL1, IBSP, EAF2, GPX3, PEAK3, PTGIS, PTAFR, TNFSF9, BCL2A1, IL1A, NANOS1, TUBB2B, TNFSF15, NTRK2, DUSP2, BHLHE41, RHOB, GRIK4, SLC6A6, ECEL1, CCL7, HMGB3, TNFRSF21, TNFRSF11B, CNTN1, CCL5, CRABP2, INA, C1QL1, EBF1, RASL10B, OLR1, IGFBPL1, SULT1A4, GALNT16, NCCRP1, MPP4, LRRN3, GJA4, ELOVL3, GTPBP6, KIRREL3, NTM, ACP3, EMILIN3, MMP3, PPFIA4, PPIL6, PRELID2, GPR146, SERTAD4, P2RX2, IL33, KIF5C, DCLK3, AGAP2, ANO1, SLC25A18, KCNA1, FCHO1, ELOVL7, TGFB3, MMP12, MYB, TNFSF18, CLCN4, ADORA2A, CLDN1, C1orf226, ADAMTS1, COXFA4L3, SPTA1, SIGLEC15, GALNT14, SHF, RGS2, RGS1, C1QB, RND1, CCL8, FBXO32, ERRFI1, SNCAIP, IL17RB, AOX1, NOS1AP, GK5, ALOX15B, FNDC5, SERPINF2, DENND3, REPS2, TSPAN13, SLC22A3, NR1D1, PLB1, PTGS2, GALNT18, ITGA8, CD70
